Paper: PMC5285474 (part 2 of 2)
Gene lists read by software from the paper's tables and supplementary files (Rummagene). Names were converted to human gene symbols, whatever the organism studied; row order is not kept.

Column: NIHMS831183-supplement-4.xlsx-BT16-SMARCC1_IP-Unnamed_6
Caption: in significantly more peptides corresponding to SWI/SNF subunits (Fig. 2c, Supplementary Fig 2f and **Supplementary Table 3**)
Genes (1352): DDX50, SLC25A12, SON, ARID1A, PGD, NCOA5, BRD3, THOC2, GFAP, INTS4, WDR36, FLOT1, TUBG1, RPL11, DRG1, AGAP3, IGF2R, GOLGA2, WDR33, KIDINS220, COL18A1, RAB1A, GSTP1, MRPL4, NSUN2, HM13, CLK1, HSP90B1, TBL1XR1, SPIN1, REPIN1, SYNE2, SSBP2, IDH1, TRAP1, PRPF19, NDUFS1, MAPKAP1, CHAMP1, RPL21, KRI1, REV1, MACF1, TAF4B, ACSL3, YWHAZ, U2AF1, ZNF24, HNRNPU, NUP214, LMNB1, WARS1, SNRPE, WTAP, EEF1A1, BRD9, BUB3, PLBD2, SS18, UBA52, HSPA8, NMNAT1, EWSR1, XRCC6, MBD2, DDX39A, ZNF254, MSH2, RPS23, NPEPPS, SF3B6, CSE1L, OTX1, RAB35, RPL13, ANXA7, GTPBP4, PHB2, SEPTIN7, RANGAP1, RTCA, MUC1, HSP90AB1, RBBP7, INF2, FBN1, CEP170, CCT6A, LENG8, WDR25, SAP30BP, SCAF4, LUC7L3, ILF2, HK1, MRPL37, SLC25A11, CSNK1E, SFSWAP, CALR, HADHA, H2AC1, TPI1, DEK, WRN, ISG20L2, TRIM28, H1-5, DPF1, DHX40, SMARCE1, CSNK1A1, LMO7, UTRN, RTCB, NUP85, ITGB1, TSPYL2, TCERG1, ABCF1, THOC6, SNRPB2, TIMM50, RBM39, RPS16, KIF2A, DHX8, RFC2, ZNF143, ARCN1, SRSF6, SNU13, H2BC1, RBM45, CD2BP2, ANXA11, RBM14, DLST, SLTM, ARHGAP4, SLIT1, PELO, U2SURP, WDR5, RPL18, PRKDC, HEXB, KPNA6, MAP4, HDAC2, CORO1C, GTF3C5, RBM25, PRDX6, NUP93, HACD3, PUF60, RBM28, ACADVL, ZFHX2, PSMD3, TOP1MT, SEPTIN9, BCLAF1, SLC25A10, RAN, EEF1G, MRPS11, CDC5L, PLPP1, ATP2B4, EIF5A, KLF16, NSA2, JCHAIN, TBL3, ZSCAN21, FGF2, PLEKHA4, PWP2, TOMM70, LAMP2, SRSF7, RPN1, HSPA5, SNRPD1, UTP15, PLD3, ANXA5, ATP1A1, PRPF6, LMX1A, RNMT, MYO1C, HDGFL2, STAU1, RCL1, ZNF48, NDUFV1, MSH6, QKI, MTREX, CBX4, DAP3, ATXN2, LAMP1, RPS28, EIF3D, NOP53, PPIL4, ZNF326, MCM5, EBNA1BP2, C19orf47, MDN1, GDI2, EEF1D, DDX49, BTN1A1, HNRNPUL1, LDB1, PES1, YARS1, LMNB2, HNRNPA0, APMAP, NHP2, RBBP5, SCRIB, H1-2, AIFM1, MYH10, TMPO, DDX24, SUSD2, NUP205, RPS18, NUFIP2, WDR43, NOL11, DDOST, RCBTB2, EIF2S1, TAF4, ACTN1, SUPT5H, NFIB, RPS27L, CDK11A, EIF5, RBM47, VCL, SHMT1, TOP1, RPS14, HSPA1A, TARDBP, PRPF38B, NHSL1, DIDO1, TUBB4B, SRCAP, LARP7, LYAR, LPL, SLC2A14, FEN1, DNM2, RPL22, ATL3, UGDH, GPI, RCOR1, RRP12, HNRNPDL, RPL19, SMARCD2, RPL10A, BRD7, NAP1L4, SNRPA, PSPC1, RPL10, CCT5, ATP6V1B2, NAT10, NMT1, NFS1, LEO1, CDH2, LGALS1, RPLP0, PUM3, CYFIP2, TRA2A, FKBP10, EEF1B2, MARK3, CPSF2, DDX1, CPNE2, FH, ACTA2, CLIC1, POLDIP3, SEC24A, ZNF672, MAK16, PHF6, ACAT1, SYBU, PAICS, MDH2, SNRPA1, GYG1, H3-4, HSP90AA1, TAF2, GNAS, EZR, SERPINH1, GSK3B, USP11, KPNA1, CUL3, MRPS34, BCAM, SREK1, TIA1, ERLIN2, LAMB2, CPT1A, SNRNP70, DCLK2, SART3, G6PD, AP2B1, PSMC6, NOC2L, SRSF9, ANK2, SMARCD1, POLR1C, RPL12, BCCIP, GOT2, DMAP1, FUBP1, POP1, SSBP3, MTO1, POLR2B, RPL15, ATP5F1C, THAP11, NUP153, AP2A1, DDX42, ACIN1, RBM5, INO80D, KCTD1, MTPAP, PRKD1, UACA, SMR3B, RPL36A, LZTS2, CDK12, PSMD2, RPL28, GRN, GDF15, TGFB2, PRPF4, MIOS, TENT4B, HEXA, RGPD3, DHCR7, CSTF3, HBS1L, YBX3, NONO, TJP2, ABCC4, NOP2, RPL26L1, DNAJA1, CSNK1A1L, SHMT2, LIG3, NFIC, RPL35, DHX57, SYNPO, RPSA, ATP5MF, LMNA, XRCC1, MCM4, SSR4, NES, PRPF40B, TSLIG3B, HCFC1, PDS5A, COIL, ATR, MICU2, POLR2A, DDX52, HNRNPA1L2, POM121, ZC3HAV1, HNRNPD, ALYREF, NFIA, RAE1, AATF, CTNNB1, MRO, SMC2, RCC1, PRPF31, RPL13A, SF3B1, HSPA9, PDIA6, PARP1, GLB1, RPL23, VIRMA, CUL4A, BCHE, CHTOP, RPA1, PLA2G4C, LRRC59, TUFM, PSMC5, FUBP3, MTA2, ZNF579, PTCD3, M6PR, DDX27, SARNP, DOCK7, RBMXL1, PEPD, PMPCB, IPO7, PRSS1, FBL, MRPS35, PGK1, NOL9, DDB2, BICRA, RPL37A, EPHA2, ZC3H13, RPL23A, TRRAP, CCT7, FBN2, MKI67, TUBB1, PTPRZ1, CYB5B, ARGLU1, FABP3, TOP2A, INO80, CMTR1, PDCD11, RSBN1, H2BC3, PABPC1, AHNAK2, FSCN1, ALDOA, RRP8, CPSF7, HSPH1, NUP210, SLC25A6, APEX1, SSBP4, EPPK1, TRA2B, PLOD1, UPF1, THRAP3, SP1, ALDH1B1, SRSF4, NFRKB, PCNA, GLUD1, PSMD1, IST1, XAB2, PDIA4, DBN1, RBM17, SAMHD1, CSTF1, YWHAQ, POM121C, RPL27, SEPTIN14, LONP1, RRP1B, SNRPB, TOP2B, KPNA2, LAMC1, SEPHS1, EXOSC10, SRP9, ERP29, SLC25A13, CAPRIN1, WDR82, GNAI2, TOMM40, GANAB, DDX46, EIF2S3B, SIPA1L1, DHX37, CSNK1G1, CHD4, FTSJ3, ZC3H4, MYBBP1A, RALA, ACTB, SLC7A5, ZMYND8, SF3B3, BCL7C, RPL24, PPIL2, BBC3, ITGAV, CSNK1D, SMARCA2, NRDE2, MRPS22, RPS24, XPO5, STAG2, AP3B1, RNF40, ITPR3, HNRNPLL, GNAI3, PPP1CA, POLR1G, VAT1, MARK1, RPL18A, H1-1, EIF2S2, HNRNPK, ABI1, SENP2, GTF2I, NUDT21, TRIM27, DARS1, TJP1, PCDHGB3, ARF1, H1-0, ITGA6, NCEH1, TFIP11, IGLL5, MYH11, RRBP1, CCNK, PSMD12, LMO4, BRD4, CFL1, CDC73, VRK1, INTS1, PWP1, TUBB2A, DHX30, EXOSC6, NACA, HNRNPCL1, HSPA1L, VDAC2, GTF3C1, RPL36, SPTBN1, CKB, XRN2, MTCH2, SFPQ, PRSS3, ANP32A, RUVBL1, CD44, IQGAP1, PSMD11, NUP98, NUP50, DAZAP1, H1-10, SET, PRPH, KIF5B, NDUFA10, SRP72, VPS8, MRPL14, HSPA4, TERF2, GEMIN5, SMU1, SLC16A1, IGF2BP3, XRCC5, PDIA3, DDX47, SMC5, FYTTD1, ACTL6A, RRP15, FIP1L1, DHX16, RPL32, RBM4B, HSPA6, ENO1, WDR77, IMMT, SPTY2D1, TBR1, ALPL, SAFB, ZNF419, VDAC1, SF3A1, GAR1, ERLIN1, GTF3C2, TRIP12, DYNC1H1, PGAM1, PSMC3, LAS1L, UQCRC2, CCT3, ASNS, FARSB, ABCC1, CENPF, SEC23A, NUP155, MTHFD1L, MCAT, ACAD9, HYOU1, SLC26A3, GNB1, EHD4, CELSR1, HNRNPH1, ATP2A2, FLII, SLC25A3, BCL7A, COPB2, SRP14, HNRNPL, SPTAN1, MED23, ORC5, RAPGEF1, G3BP2, RBM34, NFATC1, SEC24C, PON2, ANXA2, EXOSC9, PSMD13, TUBB4A, RB1, KHSRP, RPN2, TLN1, ANXA1, CYFIP1, CASK, MT-ATP6, ALDH18A1, PPIB, NFX1, TP53BP1, RPL7A, RRP1, RPUSD3, HTATSF1, ARID2, PREX1, CBX8, DDX23, HNRNPH3, SEC23B, PCMT1, SEC63, XPO1, SUPT16H, PNKP, TCP1, FDXR, MRTO4, NUP160, SRSF2, HNRNPC, BUD13, PLRG1, PAF1, ATAD3A, SFXN1, DDX54, KPNA5, WDR46, FNBP4, H4C1, LMX1B, RSL1D1, UTP4, LTBP4, CPSF6, POLR1B, API5, PRPF40A, AHNAK, SMCHD1, PRPF8, DLAT, DNAJC9, GMPS, SMARCC1, AHCTF1, RPL29, DES, ZNF207, RPS10, BICRAL, ZCCHC8, TPM1, PPP1CC, GSR, SSR1, HNRNPUL2, FAU, TEFM, ILF3, MCM7, RAD21, HADHB, RBM15B, P4HA1, YME1L1, USP7, EPB41L2, HBB, ZNF512B, DHX15, SART1, NUMA1, GART, NOL6, UBA1, CCAR2, DNMT1, RPS26, EPHX1, SLC25A4, MRE11, CLTC, ZNF638, SERBP1, BRIX1, SMARCD3, TRIO, DNAJC13, FUT9, SLC25A5, NLE1, GNL3, TRIOBP, NUCLEOLIN, POGLUT1, BABAM2, MRPL32, SNRPD3, LAMA5, EIF3K, RPL9, DDX21, HNRNPA1, POLR2C, CEP85, NLN, TUBA1A, LDLR, EIF4A1, SNRNP200, RTRAF, RFC4, PRP4K, PSMA2, MIDEAS, SSB, DUSP11, YBX1, PDIA5, HP1BP3, PKM, ERH, G3BP1, SRSF11, PSMC2, ATP1B3, TNPO3, ROCK2, GRWD1, KTN1, GSN, PTPRJ, CD276, DDX41, PELP1, NCKAP1, EIF5B, KLHL7, RNH1, VPS35, CAPZA1, DST, AP3M1, RSBN1L, WRAP73, SF3B2, PRORP, PCID2, MRPL46, PGAM5, CS, SRSF3, CNNM4, RAB33B, P4HB, PYCR1, HMGB1, SNRPD2, SS18L1, HNRNPF, TXNDC5, SMARCC2, KLF5, TXN, ARHGEF2, CMAS, SRBD1, CCDC47, NNT, RTN4, RPRD1B, CENPV, HNRNPA2B1, RPS8, SHANK1, KIFC1, SLC25A24, MDC1, FLNA, GTF2H1, SMARCB1, PHF3, PTBP2, HDGF, PSMD4, GRHPR, FUS, DHX36, SDHA, SSRP1, PPHLN1, CSTF2, PIP, MRPS27, CDKN2AIP, CHERP, SHROOM3, PAK1IP1, CCT8, ZNF282, GTF2IRD2, MOV10, HSD17B4, SMC3, SAMM50, TAF5, CPSF3, RPLP1, SRSF5, UTP18, MYOF, SKP1, BMS1, HSPB1, USP39, U2AF2, PHAX, MT-CO2, HSPG2, MYL6B, ANXA6, LRWD1, DCAF7, HDLBP, RPS7, RBM26, PRDX1, ZC2HC1A, GDI1, UTP14A, MRM3, ST13, ZBTB5, CTNNBL1, ESYT1, RPL6, KDM1A, NKRF, RPS19BP1, CAAP1, HDAC1, RBM33, ATP5PD, ACTR5, RPRD1A, CTBP1, GTF3C3, FIZ1, ACOX1, TKT, WAPL, ERC1, RUVBL2, ACTN4, TARS1, KNOP1, INTS3, VPS33B, PLCD3, MTHFD2, NDUFV3, UTP20, CDSN, ZNF444, ATP6AP2, NOC4L, ZNF613, ELAVL1, PTBP1, HSPD1, TCOF1, MTHFD1, SLC4A7, LRPPRC, SLC44A1, CPSF1, RFC1, THOC1, SAFB2, DDX6, FLNB, RPL3, PSMC4, HMGB3, TRMT1L, RPL27A, CKAP4, OGT, CIRBP, DIS3, TRPV2, ALDOC, DDB1, INS, SEC61A1, NOLC1, NPM1, CPNE1, HNRNPH2, ZNF329, HEATR1, CAND1, CTNND1, RHOT2, CANX, LDHA, RECQL, C1QBP, SPEN, PFN1, HSPA2, ACOT9, AHCY, DNAJA3, CHD6, TPR, GCN1, DDX3Y, MTDH, LARP1, XPNPEP3, ME2, DDX18, FASN, MELTF, AP1B1, EIF6, MCM6, RBMX, EXOSC7, KLF13, RPL14, DNAJA2, SND1, ECH1, TENM2, KDM4D, BST2, RBM4, PABPC4, SNRNP40, MYO6, TEX10, ABI2, ANP32B, RRAS, MTA1, RBM27, ACTR3, GTF2H2C, VASP, CHCHD3, PPAN, SLC1A5, MRPS9, TFRC, ATP2B1, RBM15, SYNCRIP, KPNA4, PPIA, RPL38, SLC39A14, CDK9, DYSF, HNRNPM, LUC7L2, RPS2, ACTL6B, PAWR, ACACA, NOP56, RPL8, ANXA13, CKAP5, RPS20, RCBTB1, HKDC1, PCK2, EP400, LARP1B, HNRNPA3, SF3A2, PPP1R10, HMGB2, AGRN, DTWD1, MPHOSPH10, CTNNA1, LDHB, CSNK1G3, NARS1, KMT2A, AFG3L2, STOML2, RPL30, ZFR, CYCS, PCBP1, TUBB3, TWNK, CSNK2A1, RPL17, H2AC4, CADM1, RPL7, CCDC137, DNAJB11, PHC3, TSLIG3A, DNAJB1, SLIT2, RFC5, AGK, DLD, TCEA1, PRMT1, SNX18, RALY, EIF2AK2, MYO18A, LRRC1, UQCRC1, MOGS, WEE1, GLYR1, SF1, PDE8B, PCK1, RAD23B, HSD17B12, CBX6, ARID1B, SMARCA4, PBRM1, TRAF4, KPNA3, MGMT, HSD17B10, SLC25A1, NXF1, SF3A3, DNAJC10, SRRM2, DDX3X, SLC4A1AP, YLPM1, ATP2A1, CHD3, CCAR1, SUB1, TALDO1, SYPL1, ZNF687, PDHA1, ALKBH5, DDX5, SMC1A, SRPRA, LRP1, RPS3, ZNF8, DDX56, RPRD2, ATP5F1A, TMEM33, EPDR1, CLGN, CUL1, SUN2, HNRNPAB, ZNF708, ZNF768, INA, TUBA1B, RANBP2, GAPDH, RPL4, XDH, NCBP1, RPS6, URB1, RPL36AL, NUP133, BSG, MRPS31, RBFOX1, XPR1, RBBP4, RBM12B, ESYT2, RCC2, DDX55, VARS1, PSIP1, ZNF592, ACO2, SRSF1, DHX9, MYH9, TUBB6, RPS19, SRSF10, KLHL12, SURF6, RAD50, PLEC, MRI1, PC, RPS3A, CLASP2, SMARCA5, CCT2, HNRNPR, EIF4A3, RPLP2, ZNF668, EIF4G1, RAB10, LTF, MMP14, DPF2, SRRT, SCAF8, DHX38, EIF2S3, TRIM21, XPC, PPP1R12A, KLF10, RPF2, SYMPK, RPL34, VDAC3, CGN, RPL31, KRR1, RPS9, TOX4, ADAR, RIF1, LARP4, DDX39B, NOP58, ECI1, PDLIM7, MYEF2, PURA, IARS1, CWC22, CAD, GTF3C4, TAOK1, FBXO11, YWHAG, MRPL38, NUP107, RING1, ABCC2, GNAI1, ZBTB6, ZNF780A, CCT4, RPS29, IBA57, ATP5PO, SLC3A2, ATM, EMILIN2, TRIM25, POLR1A, UBAP2L, KHDRBS1, SETX, LGALS3BP, MFN1, TBL2, KIF5A, EIF3A, PKP4, ZMYND11, ADD1, SRRM1, MATR3, TOR1AIP1, PRRC2A, ACCS, PCBP2, RAI1, PRDM2, PRMT5, LHX2, CHD1L, ZNF280D, VCP, KCTD18, MRPL1, CAPN1, MCM2, DDX17, PHB1, ZNF217, PRKACA, RPL35A, SNTB2, EFTUD2, PA2G4, CHLSN, ANXA4, VIM, YARS2, SSBP1, PHGDH, RACK1, ATP5F1B, RBM6, NELFB, PHF10, WDR18, MPG, RNF2, LRRC40, DKC1, RRS1, FLOT2, PSMC1, KPNB1, RRP7A, SMARCA1, RPL5, PHC2, LETM1, ALDH3A2, DPF3, MCM3, TUBB, AP2M1, GPC1, EEF2, YWHAB, GGH
